Source: Rummagene, which extracts columns of genes from supplementary tables. Genes are given as human symbols even where the study used another organism, and not in the table's order.

Genes (29): FANCC, FANCG, FBXW7, FGFR1, FGFR2, FGFR3, FGFR4, FH, FLCN, FOXA1, GATA3, KIT, KMT2C, KMT2D, KRAS, MAP2K1, MAX, MCL1, MEN1, MET, MLH1, MSH2, MSH6, MUTYH, NBN, NCOR1, NF2, NOTCH1, NOTCH2
Column: 13058_2020_Article_1328.nxml--Alteration_type
Caption: Target Enrichment System (Agilent Technologies, Santa Clara, CA, USA) using the SureDesign tool (Table **1**)  Targeted sequencing panel and actionable genes as per ESMO guidelinesNRASPALB2PDGFRAPIK3R3PMS2PRKAR1APTCH1PTPN11RAD51CRAD51DRECQL4RETRUNX1SDHASDHBSDHCSDHDSF3B1SMOSTK11TBX3TMEM127TP53TSC1TSC2VHLWT1XPAXPC

Genes (29): NRAS, PALB2, PDGFRA, PIK3R3, PMS2, PRKAR1A, PTCH1, PTPN11, RAD51C, RAD51D, RECQL4, RET, RUNX1, SDHA, SDHB, SDHC, SDHD, SF3B1, SMO, STK11, TBX3, TMEM127, TP53, TSC1, TSC2, VHL, WT1, XPA, XPC
Column: 13058_2020_Article_1328.nxml--Unnamed_2

Genes (9): AKT1, BRCA2, CHEK2, ESR1, FGFR4, KMT2C, NCOR1, PIK3CA, TSC2
Column: 13058_2020_1328_MOESM1_ESM.docx-0-Gene_name
Caption: Figure 2a shows the genomic landscape of the sequenced metastatic samples (n = **1**)  Additional file 1: Supplementary Table 1. List of genes enriched in study dataset compared to the TCGA dataset. Supplementary Table 2. Genes-pairs that co-occur in ER+ metastatic breast cancer. Supplementary Table 3. Hazard ratios and confidence intervals for TILs samples

Genes (23): ARID1A, BRAF, BRCA1, BRCA2, CBFB, CDH1, CHEK2, ERBB2, ERBB4, ESR1, FGFR4, GATA3, KMT2C, KMT2D, MAP2K4, MAP3K1, NCOR1, NOTCH2, PIK3R1, PTEN, RB1, TBX3, TP53
Column: 13058_2020_1328_MOESM1_ESM.docx-1-Gene_1

Genes (22): AKT1, ARID1A, BRAF, BRCA1, BRCA2, CBFB, CDH1, CHEK2, EGFR, ERBB2, ERBB4, FOXA1, KMT2C, MAP2K4, NCOR1, NOTCH2, NOTCH4, PTEN, RB1, TBX3, TP53, TSC1
Column: 13058_2020_1328_MOESM1_ESM.docx-1-Gene_2

Paper: PMC7436992
